Gene lists read by software from the paper's tables and supplementary files (Rummagene). Names were converted to human gene symbols, whatever the organism studied; row order is not kept.

Genes (16): LCP1, ADPGK, GRINA, HP, CNN2, LCN2, CAP1, TREM1, S100A9, ANXA1, CLEC4E, MMP8, ADAM8, PRG2, MMP9, LTF
Column: CNR2-8-e70291.nxml-TABLE_1-Symbol

Paper: PMC12313357
